Paper: PMC5120489 (part 6 of 9)
Gene lists read by software from the paper's tables and supplementary files (Rummagene). Names were converted to human gene symbols, whatever the organism studied; row order is not kept.

Column: 12885_2016_2899_MOESM14_ESM.xlsx-CBS_Amp_Del-Unnamed_8
Genes (18): LCE3B, IVL, LCE1C, LCE3A, LCE4A, LCE1F, LCE1B, LCE1E, LCE3C, SMCP, LCE2D, KPRP, LCE2A, NUP210L, LCE1D, LCE2C, LCE2B, LCE1A

Column: 12885_2016_2899_MOESM14_ESM.xlsx-CBS_Amp_Del-Unnamed_13
Genes (27): RGS2, RGS1, CRB1, CFHR4, CFHR1, CFHR3, ZBTB41, RO60, PTGS2, B3GALT2, CFHR5, CFH, RGS13, GLRX2, ASPM, RGS21, ODR4, TPR, CFHR2, CDC73, KCNT2, UCHL5, RGS18, F13B, BRINP3, PLA2G4A, PDC

Column: 12885_2016_2899_MOESM14_ESM.xlsx-CBS_Amp_Del-Unnamed_14
Genes (15): KIF21B, DDX59, CAMSAP2, ZNF281, TNNI1, INAVA, KIF14, PKP1, GPR25, LAD1, CACNA1S, TMEM9, NAV1, TNNT2, IGFN1

Column: 12885_2016_2899_MOESM14_ESM.xlsx-CBS_Amp_Del-Unnamed_15
Genes (5): CR1L, CD46, CR1, CR2, CD55

Column: 12885_2016_2899_MOESM14_ESM.xlsx-CBS_Amp_Del-Unnamed_18
Genes (12): MIXL1, ENAH, TMEM63A, LIN9, SDE2, LEFTY1, LEFTY2, EPHX1, H3-3A, SRP9, PYCR2, ACBD3

Column: 12885_2016_2899_MOESM14_ESM.xlsx-CBS_Amp_Del-Unnamed_19
Genes (70): GGPS1, GNG4, IBA57, COA6, EXOC8, TARBP1, JMJD4, MRPL55, ERO1B, PSEN2, FSAF1, KCNK1, ABCB10, URB2, HEATR1, PGBD5, SNAP47, WNT3A, SPRTN, RAB4A, TRIM11, TBCE, AGT, SLC35F3, WNT9A, TTC13, ARF1, TSNAX, GNPAT, LGALS8, OBSCN, ACTA1, EGLN1, COQ8A, ARV1, PCNX2, IRF2BP2, TRIM67, RBM34, ITPKB, MAP10, TRIM17, GJC2, CCSAP, PRSS38, H3-4, RHOU, EDARADD, GUK1, TAF5L, FAM89A, ZNF678, DISC1, CAPN9, B3GALNT2, C1orf198, GALNT2, NTPCR, LYST, H2BC26, TOMM20, NUP133, C1orf35, CDC42BPA, COG2, ARID4B, GPR137B, SIPA1L2, H2AC25, NID1

Column: 12885_2016_2899_MOESM14_ESM.xlsx-CBS_Amp_Del-Unnamed_22
Genes (199): DNAH14, SLC35F3, TRIM58, OR2T8, NID1, ABCB10, NLRP3, PSEN2, OPN3, CHRM3, ZNF678, SUSD4, OR2T1, FSAF1, H3-3A, ZNF692, OR14C36, RAB4A, CCDC185, CHML, CAPN9, RHOU, KCNK1, SDCCAG8, MAP10, FAM89A, NVL, OR1C1, H2AC25, RYR2, GJC2, OR2L2, LGALS8, OR14I1, H3-4, OR2T3, ZBTB18, IARS2, EXO1, RGS7, ARF1, NTPCR, OR14A16, GNPAT, ERO1B, NUP133, H2BC26, C1orf115, EGLN1, BPNT1, ZNF496, OR2M7, OR2G6, FH, MRPL55, CDC42BPA, EPHX1, DUSP10, TARBP1, CATSPERE, RBM34, OR6F1, TLR5, BROX, COX20, COA6, OR14K1, AGT, PGBD2, CAPN2, ACTN2, WDR26, OR2T10, MTARC2, OR2T33, OR2G2, EPRS1, OBSCN, GREM2, OR2T11, TAF5L, HEATR1, OR2L13, RAB3GAP2, OR2B11, VN1R5, TTC13, FMN2, SCCPDH, CEP170, TOMM20, OR2T2, PLD5, OR2M4, WDR64, TAF1A, ENAH, TRIM17, OR2W3, MIXL1, TSNAX, ADSS2, COQ8A, PRSS38, ZNF695, GALNT2, ZNF124, ZP4, EXOC8, TBCE, IRF2BP2, TRIM11, STUM, WNT9A, CNST, TRIM67, HLX, ACBD3, SPMIP3, OR2T34, HNRNPU, OR11L1, ARID4B, OR2T6, MIA3, SLC30A10, PARP1, ACTA1, GNG4, OR2AK2, LYST, HHIPL2, TFB2M, KMO, OR13G1, GPR137B, GCSAML, AHCTF1, PGBD5, TMEM63A, ZNF670, LIN9, SIPA1L2, OR2M3, CNIH4, ITPKB, LEFTY1, SRP9, PYCR2, OR2C3, B3GALNT2, OR2M5, DESI2, MARK1, OR2M2, C1orf35, C1orf198, SNAP47, OR2T12, URB2, CNIH3, OR2T27, SDE2, MTR, LEFTY2, OR2T4, SH3BP5L, SPRTN, SMYD3, CCSAP, GGPS1, KIF26B, OR2G3, AKT3, DRC8, DISP1, FBXO28, TP53BP2, MTARC1, MAP1LC3C, DISC1, ZNF672, GUK1, LBR, EDARADD, OR2L8, IBA57, JMJD4, WNT3A, AIDA, ZNF669, OR2T5, COG2, OR2T35, OR2T29, DEGS1, OR2L3, PCNX2, ARV1

Column: 12885_2016_2899_MOESM14_ESM.xlsx-CBS_Amp_Del-Unnamed_24
Genes (19): YWHAQ, KLF11, HPCAL1, KCNF1, ATP6V1C2, TAF1B, LPIN1, NTSR2, RRM2, CIMIP5, SLC66A3, GREB1, ROCK2, ODC1, PDIA6, GRHL1, E2F6, CYS1, NOL10

Column: 12885_2016_2899_MOESM14_ESM.xlsx-CBS_Amp_Del-Unnamed_25
Genes (151): TPO, CENPA, HADHB, HADHA, KHK, DPYSL5, GRHL1, DTNB, HS1BP3, PRR30, RRM2, RBKS, MYCN, MRPL33, NT5C1B, AGBL5, VSNL1, ITSN2, GALNT14, DDX1, EIF2B4, SLC66A3, SPDYA, FOSL2, SLC5A6, MPV17, DNAJC27, SNTG2, WDR43, TTC32, NTSR2, PPP1CB, ATAD2B, RAB10, ALKAL2, EMILIN1, RPS7, SELENOI, FKBP1B, PXDN, ADI1, ACP1, MAPRE3, GREB1, RSAD2, CCDC121, IFT172, ALLC, SH3YL1, TCF23, ROCK2, GDF7, NCOA1, CYS1, LBH, SPATA31H1, KLF11, ADGRF3, PFN4, IAH1, UBXN2A, TRIB2, KRTCAP3, GCKR, PREB, CENPO, WDR35, DRC1, FNDC4, KCNS3, ADAM17, UCN, SNX17, ASAP2, ZNF512, CAPN13, GEN1, GPN1, CAD, XDH, WDCP, EHD3, SLC4A1AP, DNAJC5G, KIDINS220, LAPTM4A, SLC35F6, CGREF1, ASXL2, ATP6V1C2, YPEL5, SOX11, NOL10, ITGB1BP1, POMC, OSR1, PLB1, FAM110C, ALK, MATN3, TRIM54, ATRAID, CIB4, ABHD1, KCNF1, LCLAT1, MBOAT2, TRAPPC12, LDAH, PUM2, CMPK2, ADCY3, DNMT3A, CLIP4, RNF144A, MYT1L, SUPT7L, SLC30A3, OTOF, BABAM2, EIPR1, RDH14, HPCAL1, ZNF513, CYRIA, LPIN1, TP53I3, SMC6, KIF3C, COLEC11, YWHAQ, E2F6, RHOB, ODC1, APOB, RAD51AP2, PPM1G, TMEM18, NRBP1, KCNK3, GTF3C2, LRATD1, TAF1B, ID2, SDC1, MSGN1, CPSF3, PDIA6, CIMIP5, RNASEH1, SF3B6

Column: 12885_2016_2899_MOESM14_ESM.xlsx-CBS_Amp_Del-Unnamed_26
Genes (8): EML4, THADA, MTA3, HAAO, KCNG3, OXER1, ZFP36L2, COX7A2L

Column: 12885_2016_2899_MOESM14_ESM.xlsx-CBS_Amp_Del-Unnamed_27
Genes (8): B3GNT2, USP34, SANBR, CCT4, COMMD1, PUS10, XPO1, PEX13

Column: 12885_2016_2899_MOESM14_ESM.xlsx-CBS_Amp_Del-Unnamed_28
Genes (8): SH2D6, TCF7L1, RETSAT, CAPG, ELMOD3, TMSB10, KCMF1, TGOLN2

Column: 12885_2016_2899_MOESM14_ESM.xlsx-CBS_Amp_Del-Unnamed_31
Genes (16): HECW2, SF3B1, BOLL, MOB4, STK17B, C2orf66, PGAP1, HSPE1, HSPD1, GTF3C3, RFTN2, ANKRD44, COQ10B, PLCL1, SLC39A10, DNAH7

Column: 12885_2016_2899_MOESM14_ESM.xlsx-CBS_Amp_Del-Unnamed_33
Genes (9): SP140, FBXO36, TRIP12, SP100, ITM2C, SLC16A14, SP110, CAB39, GPR55

Column: 12885_2016_2899_MOESM14_ESM.xlsx-CBS_Amp_Del-Unnamed_35
Genes (46): ASB1, OTOS, HDLBP, AGXT, DTYMK, UBE2F, ILKAP, RAMP1, CAPN10, GAL3ST2, KIF1A, STK25, NDUFA10, HDAC4, FARP2, ANO7, IFT54, OR6B2, THAP4, LRRFIP1, PER2, COPS9, RBM44, ESPNL, BOK, NEU4, MAB21L4, PASK, HES6, ING5, GPR35, RNPEPL1, GPC1, MTERF4, ATG4B, AQP12A, D2HGDH, PDCD1, SCLY, KLHL30, AQP12B, SNED1, PPP1R7, ANKMY1, OR6B3, DUSP28

Column: 12885_2016_2899_MOESM14_ESM.xlsx-CBS_Amp_Del-Unnamed_37
Genes (43): RAB7A, MGLL, CFAP100, HMCES, ABTB1, RAB43, ROPN1B, EFCAB12, H1-10, H1-8, GP9, ACAD9, TPRA1, KLF15, COPG1, MBD4, RHO, PLXNA1, IFT122, EEFSEC, PLXND1, EFCC1, SEC61A1, ALDH1L1, PRR23E, CNBP, MCM2, DNAJB8, PODXL2, TXNRD3, RPN1, RUVBL1, UROC1, ISY1, KBTBD12, SLC41A3, CHCHD6, CHST13, GATA2, CFAP92, ZXDC, C3orf22, TMCC1

Column: 12885_2016_2899_MOESM14_ESM.xlsx-CBS_Amp_Del-Unnamed_40
Genes (14): KLHL6, HTR3D, DCUN1D1, ABCC5, PARL, LAMP3, YEATS2, B3GNT5, KLHL24, ATP11B, MCF2L2, MAP6D1, MCCC1, HTR3C

Column: 12885_2016_2899_MOESM14_ESM.xlsx-CBS_Amp_Del-Unnamed_47
Genes (13): SDAD1, PPEF2, CDKL2, USO1, G3BP2, CCNG2, RCHY1, CXCL9, ODAPH, CXCL11, CXCL10, THAP6, NAAA

Column: 12885_2016_2899_MOESM14_ESM.xlsx-CBS_Amp_Del-Unnamed_48
Genes (7): SETD7, MGST2, MAML3, MGARP, RAB33B, NDUFC1, NAA15

Column: 12885_2016_2899_MOESM14_ESM.xlsx-CBS_Amp_Del-Unnamed_49
Genes (35): LRP2BP, SNX25, PDLIM3, SLC25A4, ACSL1, CLDN22, CCDC110, FRG2, FRG1, IRF2, ENPP6, HELT, SORBS2, TRIML1, CDKN2AIP, UFSP2, FAM149A, TRAPPC11, CENPU, DUX4, KLKB1, CYP4V2, MTNR1A, TRIML2, CASP3, ING2, RWDD4, PRIMPOL, CFAP97, STOX2, ZFP42, TLR3, WWC2, ANKRD37, F11

Column: 12885_2016_2899_MOESM14_ESM.xlsx-CBS_Amp_Del-Unnamed_53
Genes (25): TIGD6, MYOZ3, AFAP1L1, CDX1, NDST1, SYNPO, TCOF1, ABLIM3, SMIM3, RPS14, PDE6A, DCTN4, PDGFRB, ARSI, GRPEL2, SLC6A7, SLC26A2, PPARGC1B, CD74, CSNK1A1, RBM22, PCYOX1L, CSF1R, IL17B, CAMK2A

Column: 12885_2016_2899_MOESM14_ESM.xlsx-CBS_Amp_Del-Unnamed_54
Genes (5): WWC1, PANK3, SLIT3, RARS1, TENM2

Column: 12885_2016_2899_MOESM14_ESM.xlsx-CBS_Amp_Del-Unnamed_55
Genes (74): PHYKPL, ZFP62, RUFY1, SQSTM1, FGFR4, PROP1, ZNF354C, B4GALT7, BTNL3, HNRNPAB, MGAT1, RNF44, DOK3, TRIM7, OR4F3, GPRIN1, TBC1D9B, BTNL8, OR4F16, CLK4, LMAN2, UIMC1, MXD3, DBN1, COL23A1, MAML1, ZFP2, SLC34A1, HNRNPH1, F12, PRR7, TRIM41, PRELID1, GRM6, UNC5A, NHP2, FLT4, TSPAN17, OR4F29, CNOT6, ADAMTS2, GFPT2, MAPK9, MGAT4B, RGS14, ZNF346, TMED9, PFN3, RAB24, BTNL9, RASGEF1C, SCGB3A1, TRIM52, PDLIM7, RNF130, N4BP3, OR2V2, RACK1, OR2Y1, CANX, LTC4S, DDX41, ZNF354B, FAF2, GRK6, ZNF454, HK3, ZNF354A, CDHR2, NSD1, RMND5B, FAM153A, SNCB, EIF4E1B

Column: 12885_2016_2899_MOESM14_ESM.xlsx-CBS_Amp_Del-Unnamed_56
Genes (5): EXOC2, DUSP22, FOXQ1, HUS1B, IRF4

Column: 12885_2016_2899_MOESM14_ESM.xlsx-CBS_Amp_Del-Unnamed_57
Genes (23): HSPA1B, C4B, NEU1, C2, SLC44A4, HSPA1L, WHR1, LSM2, HSPA1A, VARS1, EHMT2, ATF6B, C4A, CYP21A2, NELFE, SKIC2, VWA7, DXO, FKBPL, CFB, TNXB, PRRT1, ZBTB12

Column: 12885_2016_2899_MOESM14_ESM.xlsx-CBS_Amp_Del-Unnamed_59
Genes (8): MTRES1, BEND3, PDSS2, SOBP, PRDM1, QRSL1, RTN4IP1, ATG5

Column: 12885_2016_2899_MOESM14_ESM.xlsx-CBS_Amp_Del-Unnamed_61
Genes (89): ABRACL, OR2A4, SLC18B1, AHI1, STX7, ENPP1, SMPDL3A, MOXD1, TMEM200A, SLC2A12, LAMA2, ARFGEF3, PDE7B, RNF146, TAAR2, HBS1L, FAM184A, VTA1, PERP, TAAR8, ECT2L, IFNGR1, NKAIN2, CENPW, TCF21, ECHDC1, TMEM244, MAP7, CCN2, TAAR6, NMBR, ARG1, AKAP7, L3MBTL3, ARHGAP18, RSPO3, HDDC2, TPD52L1, HECA, CCDC28A, SLC35D3, CITED2, RNF217, TAAR1, FABP7, THEMIS, MTFR2, SGK1, MTCL3, NCOA7, TNFAIP3, GJA1, ALDH8A1, HEBP2, KIAA0408, VNN1, CLVS2, REPS1, IL22RA2, TRMT11, PTPRK, ADGRG6, TXLNB, HINT3, TBC1D32, TAAR9, TBPL1, RPS12, SERINC1, TRDN, HEY2, ENPP3, PKIB, VNN2, HSF2, SAMD3, C6orf58, MAP3K5, PBOV1, EYA4, MED23, IL20RA, TAAR5, BCLAF1, MYB, EPB41L2, MAN1A1, OLIG3, PEX7

Column: 12885_2016_2899_MOESM14_ESM.xlsx-CBS_Amp_Del-Unnamed_63
Genes (32): PSMG3, ADAP1, PDGFA, MAFK, CHLSN, COX19, EIF3B, SNX8, SUN1, CYP2W1, TTYH3, TMEM184A, UNCX, ZFAND2A, GPER1, INTS1, DNAAF5, IQCE, PRKAR1B, MICALL2, MAD1L1, GET4, GPR146, LFNG, GNA12, GRIFIN, MRM2, AMZ1, NUDT1, BRAT1, FAM20C, CHST12

Column: 12885_2016_2899_MOESM14_ESM.xlsx-CBS_Amp_Del-Unnamed_65
Genes (8): SUMF2, MRPS17, NIPSNAP2, ZNF713, PHKG1, CHCHD2, PSPH, CCT6A

Column: 12885_2016_2899_MOESM14_ESM.xlsx-CBS_Amp_Del-Unnamed_66
Genes (9): SRPK2, ATXN7L1, LHFPL3, RINT1, SYPL1, PUS7, TRIM56, MUC17, KMT2E

Column: 12885_2016_2899_MOESM14_ESM.xlsx-CBS_Amp_Del-Unnamed_67
Genes (9): PDIA4, ZNF282, CUL1, ZNF786, EZH2, C7orf33, CNTNAP2, ZNF398, ZNF425

Column: 12885_2016_2899_MOESM14_ESM.xlsx-CBS_Amp_Del-Unnamed_68
Genes (5): ERICH1, ZNF596, OR4F21, TDRP, FBXO25

Column: 12885_2016_2899_MOESM14_ESM.xlsx-CBS_Amp_Del-Unnamed_69
Genes (49): PPP1R3B, DEFA3, NEIL2, BLK, DEFB1, MCPH1, DEFB104B, TNKS, XKR5, DEFA1, SOX7, DEFA6, PINX1, DEFB107B, DEFB106B, DEFB106A, SPAG11A, CTSB, MSRA, DEFB105B, ANGPT2, LONRF1, SPAG11B, MFHAS1, DEFB103A, FAM167A, USP17L2, DEFB130A, DEFB105A, CLDN23, DEFB103B, AGPAT5, SLC35G5, DEFB136, GATA4, PRAG1, DEFB104A, FAM86B1, FDFT1, DEFB134, DEFA5, DEFB107A, XKR6, DEFA4, C8orf74, ERI1, MTMR9, PRSS55, RP1L1

Column: 12885_2016_2899_MOESM14_ESM.xlsx-CBS_Amp_Del-Unnamed_70
Genes (44): DMTN, BMP1, TNFRSF10C, POLR3D, SLC39A14, FHIP2B, SFTPC, XPO7, PEBP4, PDLIM2, RHOBTB2, NKX3-1, PSD3, ENTPD4, NPM2, NUDT18, INTS10, CCAR2, SLC18A1, SLC25A37, LGI3, ATP6V1B2, SORBS3, FGF17, LOXL2, LPL, CSGALNACT1, STC1, PHYHIP, HR, C8orf58, REEP4, SH2D4A, PPP3CC, DOK2, BIN3, EGR3, TNFRSF10B, LZTS1, CHMP7, PIWIL2, GFRA2, TNFRSF10A, TNFRSF10D

Column: 12885_2016_2899_MOESM14_ESM.xlsx-CBS_Amp_Del-Unnamed_73
Genes (29): IDO2, THAP1, KAT6A, SFRP1, ADAM32, IDO1, ANK1, SLC20A2, FNTA, IKBKB, HOOK3, VDAC3, CHRNB3, GINS4, GOLGA7, NKX6-3, PLAT, SMIM19, ADAM18, DKK4, CHRNA6, ADAM2, GPAT4, POLB, HGSNAT, AP3M2, TCIM, ZMAT4, RNF170

Column: 12885_2016_2899_MOESM14_ESM.xlsx-CBS_Amp_Del-Unnamed_75
Genes (46): ZNF706, NDUFAF6, GEM, MTERF3, RPL30, VPS13B, MATN2, FBXO43, PDP1, STK3, RIDA, ESRP1, RBM12B, VIRMA, SPAG1, RNF19A, CFAP418, PABPC1, CDH17, CPQ, MTDH, LAPTM4B, OSR2, UQCRB, COX6C, CIBAR1, RGS22, INTS8, PTDSS1, SNX31, NIPAL2, POP1, ERICH5, YWHAZ, SDC2, CCNE2, ANKRD46, TSPYL5, DPY19L4, GDF6, POLR2K, PLEKHF2, TP53INP1, TMEM67, KCNS2, RAD54B

Column: 12885_2016_2899_MOESM14_ESM.xlsx-CBS_Amp_Del-Unnamed_83
Genes (52): BNC2, SLC1A1, ZDHHC21, KCNV2, UHRF2, INSL4, RIC1, TTC39B, KANK1, CER1, ERMP1, TYRP1, CCDC171, TPD52L3, DMAC1, MPDZ, FREM1, SMARCA2, MLANA, RLN2, VLDLR, CDC37L1, PLPP6, SPATA6L, DMRT2, KDM4C, PTPRD, RFX3, AK3, CD274, DMRT3, FOXD4, DMRT1, INSL6, IL33, PUM3, DOCK8, PSIP1, GLDC, JAK2, PLGRKT, LURAP1L, RCL1, NFIB, RANBP6, BRD10, SNAPC3, WASHC1, GLIS3, PDCD1LG2, RLN1, ZNG1A

Column: 12885_2016_2899_MOESM14_ESM.xlsx-CBS_Amp_Del-Unnamed_85
Genes (7): PRSS3, DCAF12, NUDT2, UBE2R2, UBAP2, KIF24, UBAP1

Column: 12885_2016_2899_MOESM14_ESM.xlsx-CBS_Amp_Del-Unnamed_86
Genes (25): C9orf78, ASB6, PRRX2, GPR107, C9orf50, ABL1, FNBP1, ASS1, FIBCD1, TOR1A, NTMT1, CRAT, PTPA, FUBP3, QRFP, SH3GLB2, TOR1B, MIGA2, USP20, DOLPP1, NCS1, PRDM12, IER5L, EXOSC2, PTGES

Column: 12885_2016_2899_MOESM14_ESM.xlsx-CBS_Amp_Del-Unnamed_87
Genes (12): GTPBP4, TUBB8, ADARB2, ZMYND11, PFKP, IDI2, KLF6, WDR37, LARP4B, IDI1, DIP2C, PITRM1

Column: 12885_2016_2899_MOESM14_ESM.xlsx-CBS_Amp_Del-Unnamed_90
Genes (6): MAPK8, ARHGAP22, TMEM273, LRRC18, VSTM4, FRMPD2

Column: 12885_2016_2899_MOESM14_ESM.xlsx-CBS_Amp_Del-Unnamed_94
Genes (22): ZCCHC24, ANXA11, LRMDA, RPS24, ZMIZ1, DYDC2, SFTPD, TSPAN14, PRXL2A, SH2D4B, SFTPA1, POLR3A, ZNF503, SFTPA2, MAT1A, EIF5AL1, DYDC1, PPIF, TMEM254, KCNMA1, PLAC9, DLG5

Column: 12885_2016_2899_MOESM14_ESM.xlsx-CBS_Amp_Del-Unnamed_96
Genes (79): IFITM2, KRTAP5-1, CD151, KRTAP5-3, SIRT3, TH, LRRC56, CDHR5, IFITM5, RPLP2, DRD4, PSMD13, LMNTD2, CEND1, IGF2, MUC6, EPS8L2, TSPAN4, SCGB1C1, CDKN1C, TSSC4, TSPAN32, TNNI2, PGGHG, LSP1, ZNF195, ANO9, ASCL2, GATD1, CTSD, PTDSS2, NAP1L4, IFITM3, RNH1, TRPM5, RASSF7, MUC5B, CRACR2B, PHLDA2, MUC2, TNNT3, IFITM1, KRTAP5-4, MRGPRE, AP2A2, BRSK2, DEAF1, TALDO1, KRTAP5-6, OSBPL5, SCT, CHID1, DUSP8, NLRP6, CIMAP1A, B4GALNT4, SLC25A22, MUC5AC, KRTAP5-2, TMEM80, MRPL23, PIDD1, KRTAP5-5, INS-IGF2, POLR2L, TOLLIP, PNPLA2, RIC8A, SIGIRR, IRF7, CARS1, HRAS, CD81, PKP3, SYT8, INS, KCNQ1, BET1L, SLC67A1

Column: 12885_2016_2899_MOESM14_ESM.xlsx-CBS_Amp_Del-Unnamed_99
Genes (10): QSER1, DEPDC7, CCDC73, CD44, PAMR1, FJX1, TRIM44, SLC1A2, LDLRAD3, PRRG4

Column: 12885_2016_2899_MOESM14_ESM.xlsx-CBS_Amp_Del-Unnamed_101
Genes (52): CABP2, RBM4, CDK2AP2, PC, ANKRD13D, SLC29A2, RCE1, NUDT8, CD248, CCDC87, ALDH3B2, SSH3, CORO1B, SPTBN2, POLD4, MRPL11, KDM2A, RBM14, AIP, DPP3, RAD9A, CCS, TOP6BL, SYT12, ALDH3B1, BBS1, GPR152, GRK2, PELI3, RPS6KB2, CTSF, RHOD, RBM4B, TBC1D10C, BRMS1, CLCF1, NDUFV1, PTPRCAP, TMEM134, PITPNM1, ACTN3, ACY3, NDUFS8, NPAS4, GSTP1, CABP4, TBX10, PPP1CA, ZDHHC24, UNC93B1, LRFN4, RIN1

Column: 12885_2016_2899_MOESM14_ESM.xlsx-CBS_Amp_Del-Unnamed_103
Genes (22): KMT5B, PPP6R3, LTO1, MRGPRD, ANO1, LRP5, MRPL21, MRGPRF, GAL, IGHMBP2, FGF3, TESMIN, MYEOV, FADD, FGF19, FGF4, C11orf24, CHKA, TPCN2, CCND1, CPT1A, PPFIA1

Column: 12885_2016_2899_MOESM14_ESM.xlsx-CBS_Amp_Del-Unnamed_106
Genes (5): RSF1, TENM4, NARS2, AQP11, CLNS1A

Column: 12885_2016_2899_MOESM14_ESM.xlsx-CBS_Amp_Del-Unnamed_110
Genes (45): USP5, ING4, CLSTN3, CD27, VWF, LTBR, P3H3, C12orf57, RBP5, SPSB2, VAMP1, GAPDH, ANO2, MRPL51, ZNF384, TNFRSF1A, PLEKHG6, MLF2, ATN1, PHB2, LPAR5, TAPBPL, ACRBP, TPI1, COPS7A, GPR162, C1S, EMG1, ENO2, PTPN6, GNB3, NCAPD2, PIANP, SCNN1A, CD9, CD4, CDCA3, LRRC23, IFFO1, CHD4, C1R, C1RL, PTMS, LPCAT3, LAG3

Column: 12885_2016_2899_MOESM14_ESM.xlsx-CBS_Amp_Del-Unnamed_111
Genes (21): CREBL2, CDKN1B, DUSP16, GPRC5A, ETV6, APOLD1, LRP6, GPR19, GRIN2B, PRB1, BORCS5, PRB2, MANSC1, PRB4, EMP1, DDX47, HEBP1, GSG1, GPRC5D, BCL2L14, FAM234B

Column: 12885_2016_2899_MOESM14_ESM.xlsx-CBS_Amp_Del-Unnamed_114
Genes (23): ACVRL1, ESPL1, MYG1, KRT75, NR4A1, TAMALIN, SP7, KRT80, FIGNL2, KRT83, ATG101, SP1, KRT82, PFDN5, AAAS, KRT7, KRT84, KRT85, ACVR1B, SCN8A, KRT81, KRT86, ANKRD33

Column: 12885_2016_2899_MOESM14_ESM.xlsx-CBS_Amp_Del-Unnamed_121
Genes (13): KLHDC2, POLE2, NEMF, LRR1, ARF6, DMAC2L, VCPKMT, SOS2, DNAAF2, RPL36AL, KLHDC1, L2HGDH, MGAT2

Column: 12885_2016_2899_MOESM14_ESM.xlsx-CBS_Amp_Del-Unnamed_122
Genes (94): DCAF4, TGFB3, ADAM21, VRTN, COX16, TMED8, ERG28, PAPLN, IFT43, SLIRP, DNAL1, GPATCH2L, VSX2, LRRC74A, PGF, ZFYVE1, VIPAS39, YLPM1, ESRRB, AREL1, SNW1, SMOC1, LIN52, NGB, TTC9, NEK9, NRXN3, GALNT16, PCNX1, ACOT4, TMEM63C, SRSF5, ACYP1, ISM2, ADAM20, SIPA1L1, ABCD4, MIDEAS, DPF3, FOS, SPTLC2, JDP2, PSEN1, VASH1, ALDH6A1, ERH, ACOT2, SUSD6, RIOX1, RBM25, ACOT6, EIF2B2, TTLL5, SYNJ2BP, ZDHHC22, FCF1, NOXRED1, PROX2, IRF2BPL, CIPC, BBOF1, MLH3, FAM161B, ANGEL1, SLC10A1, POMT2, PTGR2, ENTPD5, DLST, ACOT1, ISCA2, COQ6, NPC2, TMED10, HEATR4, ADCK1, PNMA1, MED6, SLC39A9, ALKBH1, SAMD15, NUMB, GSTZ1, SLC8A3, RPS6KL1, MAP3K9, LTBP2, FLVCR2, SYNDIG1L, ZC2HC1C, RGS6, AHSA1, BATF, ZNF410

Column: 12885_2016_2899_MOESM14_ESM.xlsx-CBS_Amp_Del-Unnamed_127
Genes (11): TM2D3, PCSK6, LRRK1, OR4F15, ALDH1A3, IGF1R, OR4F6, CHSY1, TARS3, SELENOS, SNRPA1

Column: 12885_2016_2899_MOESM14_ESM.xlsx-CBS_Amp_Del-Unnamed_128
Genes (153): CHTF18, PKMYT1, CASKIN1, STUB1, NMRAL1, PDPK1, POLR3K, UBE2I, AMDHD2, RPS2, NME3, BRICD5, BICDL2, UNKL, ABCA3, NHERF2, HAGH, SRRM2, TNFRSF12A, BAIAP3, LUC7L, FAHD1, C1QTNF8, LMF1, RPUSD1, ZNF500, MEIOB, NUDT16L1, PRSS27, GNPTG, HS3ST6, ZNF598, WFIKKN1, EEF2KMT, NAGPA, HCFC1R1, DNASE1L2, NME4, FAM234A, CEMP1, FLYWCH2, TPSAB1, CCNF, HBM, DECR2, TRAF7, MRPL28, MMP25, MSRB1, RBFOX1, MPG, CDIP1, MRPS34, TPSG1, TSC2, CACNA1H, WDR90, HBA2, PRSS22, CLCN7, GFER, RHBDL1, HMOX2, CRAMP1, ZSCAN10, RGS11, CAPN15, NUBP2, KCTD5, HBQ1, RHBDF1, HAGHL, MAPK8IP3, TEDC2, NPW, UBALD1, ZNF213, NPRL3, RNF151, NTN3, FBXL16, SPSB3, GLIS2, RHOT2, HBZ, ZNF200, PIGQ, PRSS33, IGFALS, NDUFB10, TBC1D24, SOX8, ANTKMT, SEC14L5, CORO7, ANKS3, DNAJA3, E4F1, CLDN9, SNRNP25, RAB26, ARHGDIG, PDIA2, ALG1, PRSS21, MGRN1, SEPTIN12, CCDC78, PAQR4, RAB40C, METRN, TPSD1, ZNF205, MSLN, WDR24, TSR3, HBA1, GNG13, UBN1, EME2, NTHL1, ELOB, PPL, TBL3, ECI1, OR1F1, TELO2, TMEM204, PKD1, ATP6V0C, SSTR5, GLYR1, IL32, SYNGR3, THOC6, RPL3L, PGAP6, IFT140, AXIN1, NOXO1, KREMEN2, RAB11FIP3, MLST8, DNAAF8, FLYWCH1, VASN, CLDN6, CIAO3, METTL26, MCRIP2, ROGDI, TPSB2, RNPS1

Column: 12885_2016_2899_MOESM14_ESM.xlsx-CBS_Amp_Del-Unnamed_131
Genes (41): EXOC3L1, HSF4, NOL3, DPEP3, FHOD1, GFOD2, CTCF, E2F4, CENPT, PARD6A, PSKH1, CTRL, TSNAXIP1, CARMIL2, ENKD1, TMEM208, NRN1L, HSD11B2, LCAT, TPPP3, C16orf86, THAP11, SLC12A4, ELMO3, ZDHHC1, LRRC36, PSMB10, TRADD, RANBP10, NUTF2, EDC4, RIPOR1, SLC9A5, ATP6V0D1, ACD, PHAF1, PLEKHG4, KCTD19, DPEP2, FBXL8, AGRP

Column: 12885_2016_2899_MOESM14_ESM.xlsx-CBS_Amp_Del-Unnamed_132
Genes (16): ATP2C2, SLC38A8, OSGIN1, MEAK7, HSDL1, HSBP1, ADAD2, KCNG4, MLYCD, CDH13, COTL1, WFDC1, MBTPS1, DNAAF1, NECAB2, TAF1C

Column: 12885_2016_2899_MOESM14_ESM.xlsx-CBS_Amp_Del-Unnamed_135
Genes (7): ZPBP2, PNMT, MIEN1, GRB7, ERBB2, PGAP3, IKZF3

Column: 12885_2016_2899_MOESM14_ESM.xlsx-CBS_Amp_Del-Unnamed_137
Genes (10): CA10, GNGT2, IGF2BP1, B4GALNT2, NGFR, ZNF652, ABI3, PHB1, NXPH3, PHOSPHO1

Column: 12885_2016_2899_MOESM14_ESM.xlsx-CBS_Amp_Del-Unnamed_142
Genes (169): MRPL12, CCDC40, NPTX1, BAHCC1, GAA, TNRC6C, CYBC1, NAT9, PITPNC1, FDXR, EIF4A3, TRIM47, METRNL, FBF1, CBX2, SYNGR2, SRSF2, CASKIN2, ALYREF, RFNG, SLC16A5, PGS1, P4HB, WBP2, FOXK2, ST6GALNAC1, HID1, UBALD2, UTS2R, NHERF1, SEC14L1, ARHGDIA, ACTG1, CARD14, PCYT2, NARF, BPTF, C1QTNF1, GALK1, TTYH2, MAFG, RNF157, EXOC7, BIRC5, LMTK1, CBX8, NOTUM, PRPSAP1, MXRA7, PRCD, NPLOC4, TSEN54, KIF19, SLC25A19, H3-3B, BAIAP2, CANT1, TMC6, TBC1D16, PYCR1, CDK3, ARL16, SPHK1, MFSD11, CYTH1, SLC16A3, QRICH2, FAAP100, GRIN2C, CCDC137, RAB40B, TEPSIN, OTOP2, RBFOX3, ENPP7, CD300LF, UNK, SLC25A10, USH1G, ZNF750, GPR142, TSPAN10, MRPS7, SAP30BP, GRB2, CD7, SUMO2, KCTD2, HEXD, OTOP3, TIMP2, NDUFAF8, SEPTIN9, RPL38, GALR2, MRPL38, ATP5PD, NOL11, CCDC57, FN3KRP, GPS1, RNF213, FADS6, TMEM94, SLC26A11, AFMID, ACOX1, FSCN2, QTGAL, SLC38A12, HGS, SIRT7, SLC38A10, UNC13D, RAB37, ASPSCR1, TK1, DUS1L, LLGL2, DCXR, CSNK1D, MRPL58, RHBDF2, SECTM1, GPRC5C, ITGB4, JMJD6, RAC3, TBCD, CBX4, SGSH, SRP68, NUP85, OXLD1, UBE2O, DNAI2, FN3K, TRIM65, LGALS3BP, GGA3, ARMC7, DNAH17, FOXJ1, AANAT, USP36, FASN, CD300A, CDR2L, CD300C, NPB, RECQL5, LRRC45, ST6GALNAC2, MIF4GD, PPP1R27, JPT1, ZACN, CD300E, NT5C, WDR45B, CHMP6, MGAT5B, PDE6G, CD300LB, ANAPC11, CYGB, TMC8, SOCS3, EVPL

Column: 12885_2016_2899_MOESM14_ESM.xlsx-CBS_Amp_Del-Unnamed_143
Genes (88): SEPTIN9, SUMO2, NT5C, NUP85, PRCD, CANT1, USP36, FDXR, MXRA7, ACOX1, BIRC5, LGALS3BP, SLC25A19, PGS1, KCTD2, ARMC7, C1QTNF1, SLC16A5, SOCS3, RECQL5, RBFOX3, RAB37, DNAH17, TIMP2, ATP5PD, OTOP2, CYGB, QRICH2, MRPL58, NAT9, JMJD6, MRPS7, WBP2, GRIN2C, PRPSAP1, MRPL38, AANAT, TSEN54, LLGL2, HID1, FBF1, RNF157, CASKIN2, SEC14L1, SYNGR2, AFMID, MFSD11, TMC6, TMEM94, GALR2, USH1G, JPT1, SLC38A12, OTOP3, UBE2O, CDR2L, EVPL, GRB2, ITGB4, GGA3, SAP30BP, EXOC7, TRIM47, H3-3B, TRIM65, ZACN, GALK1, UNK, SPHK1, SRSF2, MGAT5B, CD300LF, CYTH1, UNC13D, FOXJ1, CDK3, FADS6, NHERF1, ST6GALNAC2, TMC8, TNRC6C, ST6GALNAC1, TK1, SRP68, CD300E, MIF4GD, RHBDF2, UBALD2

Column: 12885_2016_2899_MOESM14_ESM.xlsx-CBS_Amp_Del-Unnamed_148
Genes (36): RAVER1, EIF3G, CDKN2D, CDC37, CARM1, RDH8, TYK2, ILF3, S1PR2, MRPL4, ICAM4, TMED1, DNMT1, OLFM2, S1PR5, QTRT1, P2RY11, KRI1, DNM2, ICAM3, AP1M2, KEAP1, PPAN, PPAN-P2RY11, ICAM5, ANGPTL6, ATG4D, PDE4A, SLC44A2, ICAM1, TIMM29, PIN1, YIPF2, COL5A3, SMARCA4, FDX2

Column: 12885_2016_2899_MOESM14_ESM.xlsx-CBS_Amp_Del-Unnamed_149
Genes (6): ZNF536, URI1, TSHZ3, PLEKHF1, C19orf12, CCNE1

Column: 12885_2016_2899_MOESM14_ESM.xlsx-CBS_Amp_Del-Unnamed_150
Genes (63): HCST, ZNF146, ZNF599, U2AF1L4, ZNF792, ARHGAP33, THAP8, TMEM147, SYNE4, PROSER3, CAPNS1, ALKBH6, PRODH2, SBSN, FXYD3, FFAR1, LRFN3, COX7A1, ZBTB32, MAG, COX6B1, KIRREL2, GPR42, NPHS1, LSR, USF2, NFKBID, APLP1, HPN, ETV2, GAPDHS, POLR2I, ZNF30, FFAR3, CLIP3, CD22, RBM42, FAM187B, GRAMD1A, ZFP14, SCN1B, ZNF302, HAMP, ATP4A, TBCB, IGFLR1, LGI4, DMKN, LIN37, ZFP82, PSENEN, HAUS5, FXYD5, HSPB6, FXYD7, KRTDAP, FFAR2, FXYD1, ZNF181, WDR62, ZNF565, TYROBP, UPK1A

Column: 12885_2016_2899_MOESM14_ESM.xlsx-CBS_Amp_Del-Unnamed_151
Genes (64): ZBTB32, ZNF585B, HPN, GAPDHS, RBM42, ZNF146, FAM187B, LGI4, ZNF568, U2AF1L4, ZNF585A, ZFP30, UPK1A, FFAR2, IGFLR1, HAUS5, FXYD5, KRTDAP, ZNF567, ZNF529, FXYD7, ETV2, ZFP82, ZNF420, ZNF383, TMEM147, ZNF790, FFAR3, GPR42, ZNF607, ZNF527, USF2, ZNF569, ZNF875, SCN1B, ZNF793, SBSN, COX6B1, FFAR1, ZNF565, FXYD1, CD22, ZNF345, ZNF829, GRAMD1A, LSR, ZFP14, ATP4A, ZNF382, ZNF571, FXYD3, MAG, TBCB, ZNF573, ZNF461, ZNF540, ZNF260, ZNF566, DMKN, ZNF570, PSENEN, COX7A1, HAMP, CAPNS1

Column: 12885_2016_2899_MOESM14_ESM.xlsx-CBS_Amp_Del-Unnamed_152
Genes (22): IFNL2, SAMD4B, PLEKHG2, DLL3, PAF1, IFNL1, EID2, SYCN, GMFG, LGALS13, IFNL3, LRFN1, ZFP36, LGALS14, PAK4, EID2B, RPS16, MED29, SUPT5H, TIMM50, CLC, SELENOV

Column: 12885_2016_2899_MOESM14_ESM.xlsx-CBS_Amp_Del-Unnamed_153
Genes (39): CNOT3, KIR3DL2, NLRP7, LILRB2, LILRA4, KIR2DL1, LENG1, LAIR1, NDUFA3, LILRB1, KIR2DL4, LILRB4, LAIR2, TSEN34, PRPF31, TTYH1, KIR3DL1, GP6, KIR2DS4, NCR1, LILRB3, LILRA1, RPS9, CDC42EP5, LILRB5, KIR2DL3, TFPT, LENG8, FCAR, LILRA6, LILRA5, KIR3DL3, RDH13, MBOAT7, NLRP2, LILRA3, TMC4, LENG9, LILRA2

Column: 12885_2016_2899_MOESM14_ESM.xlsx-CBS_Amp_Del-Unnamed_156
Genes (18): AURKA, CASS4, PCK1, MC3R, ZBP1, BMP7, CTCFL, FAM209A, RTF2, SPO11, CBLN4, CSTF1, PMEPA1, RAE1, MIMS2, FAM209B, RBM38, TFAP2C

Column: 12885_2016_2899_MOESM14_ESM.xlsx-CBS_Amp_Del-Unnamed_157
Genes (75): ICOSLG, FTCD, S100B, CFAP410, SLC19A1, PKNOX1, SUMO3, ITGB2, TRAPPC10, WDR4, UBE2G2, SLX9, COL6A1, KRTAP10-4, PCBP3, ZBTB21, KRTAP10-11, LRRC3, KRTAP12-1, PFKL, KRTAP12-4, KRTAP10-6, UMODL1, KRTAP10-1, PRDM15, ADARB1, C2CD2, KRTAP12-2, MCM3AP, PRMT2, KRTAP12-3, SLC37A1, POFUT2, GATD3, DIP2A, UBASH3A, AIRE, TFF2, RRP1, TFF3, PWP2, C21orf58, PDXK, ABCG1, RRP1B, TSPEAR, COL6A2, KRTAP10-2, KRTAP10-10, KRTAP10-5, TMPRSS3, KRTAP10-9, NDUFV3, PTTG1IP, LSS, CSTB, RSPH1, YBEY, HSF2BP, CRYAA, RIPK4, KRTAP10-12, TFF1, U2AF1, KRTAP10-3, TRPM2, PDE9A, PCNT, CBS, KRTAP10-7, SPATC1L, COL18A1, DNMT3L, KRTAP10-8, AGPAT3

Column: 12885_2016_2899_MOESM14_ESM.xlsx-CBS_Amp_Del-Unnamed_159
Genes (18): APOL6, APOL4, APOL5, APOL3, FOXRED2, MCM5, EIF3D, TOM1, MB, TXN2, CACNG2, RBFOX2, APOL2, HMOX1, APOL1, MYH9, RASD2, HMGXB4

Column: 12885_2016_2899_MOESM14_ESM.xlsx-CBS_Amp_Del-Unnamed_163
Genes (43): PPP1R8, STX12, TENT5B, XKR8, AHDC1, SYTL1, FAM76A, TMEM222, FCN3, PTAFR, WASF2, ATP5IF1, RAB42, TRNAU1AP, MAP3K6, THEMIS2, ARID1A, RCC1, OPRD1, GPATCH3, TAF12, SESN2, GPN2, GPR3, CD164L2, FGR, ZDHHC18, PHACTR4, WDTC1, SFN, KDF1, DNAJC8, SMPDL3B, PIGV, SLC9A1, YTHDF2, MED18, NR0B2, IFI6, GMEB1, EYA3, NUDC, RPA2
